Gene lists read by software from the paper's tables and supplementary files (Rummagene). Names were converted to human gene symbols, whatever the organism studied; row order is not kept.

Genes (35): CCL2 CCR7 CD163 CD19 CD1C CD2 CD3D CD3E CD68 CD79A CD86 CD8A CD8B CEACAM8 CSF1R HLA-DPA1 HLA-DPB1 HLA-DQB1 HLA-DRA IL10 IRF5 ITGAM ITGAX KIR2DL1 KIR2DL3 KIR2DL4 KIR2DS4 KIR3DL1 KIR3DL2 KIR3DL3 MS4A4A NOS2 NRP1 PTGS2 VSIG4
Column: Table2.DOCX-0-Table_1_The_correlation_analysis_between_COL11A1_and_Markers_of_immune_Cells_in_TIMER_1
Caption: Click here for additional data file

Genes (31): BHLHE40 CCR7 CCR8 CD4 CD69 CX3CR1 CXCL13 CXCR3 CXCR6 DUSP4 FCGR3A FGFBP2 FOXP3 GZMA GZMK HAVCR2 IFNG IL2RA IL7R LAG3 LAYN MYADM SELL STAT1 STAT4 STAT5A STAT6 TBX21 TGFB1 TNF TNFRSF9
Column: Table2.DOCX-1-Table_2_Correlation_analysis_between_COL11A1_and_gene_markers_of_different_types_of_T_cells_in_TIMER_1
Caption: Click here for additional data file

Paper: PMC9500398
